Paper: PMC12674405
Gene lists read by software from the paper's tables and supplementary files (Rummagene). Names were converted to human gene symbols, whatever the organism studied; row order is not kept.

Column: LABT_35_2380766.nxml-Table_1-Unnamed_5
Genes (142): SLCO4A1, SORCS1, CMSS1, PRSS54, CHDH, CFAP45, BSPRY, DNAH5, CHST10, LDLRAD3, MSI2, IGF2BP3, DYNC1I1, RAB3C, AKNA, FHIT, ANK2, IL17RB, PTPRC, COMMD1, SASH1, TACC2, MACROD2, MYO9B, ITPR2, TMEM117, LONRF2, MAGI3, ME3, RBFOX1, KCNQ3, CELF2, GALNTL6, RBMS3, ZNF75A, PGM2, ATF1, EPB41L4A, LRP1B, EDIL3, FAT3, ROR1, FSTL4, NEK10, CHRM2, ACVR1, LIFR, SYNPR, ENAH, DOCK7, LRRC3B, NLRP1, TRHDE, RIMS1, SND1, THSD7B, NRXN3, CDCA7L, AFF3, PRKCA, PTPRG, ASTN2, LIAS, SPAG16, WNT9B, CYRIB, ATF2, TOX, SLC2A3, ITPR1, CTNNA2, COL25A1, CEP112, ZMAT4, GRID1, CENPF, SLIT3, TCN1, ALK, PTPRE, ABCA10, JAZF1, DPP6, NEGR1, OPCML, WDFY4, CHSY3, DLG2, GTF2H1, ERBB4, FARP1, LOXL4, TTC28, KCNH8, ATP13A5, VPS41, CPN1, UST, SGCD, DIP2B, ATXN10, SH3GL2, COLEC10, PHTF1, IL23R, ROBO1, ERC2, CDH23, LAMA3, PPARGC1A, RIMBP2, DAB1, FTSJ3, SYTL2, PCDH15, DCHS2, AGBL4, FILIP1L, ZRANB3, PPP1R3A, DNAH11, ABCA6, NTM, PARD3B, DLGAP1, ZNF407, SHISA9, CNTN4, POU6F2, TNRC6C, NELL2, CDH13, ATRNL1, TBC1D1, SCARA5, NCKAP5, CSMD3, ICA1, ASIC2, UTRN, SLC25A21, WNT3
